Paper: PMC5078799 (part 4 of 7)
Gene lists read by software from the paper's tables and supplementary files (Rummagene). Names were converted to human gene symbols, whatever the organism studied; row order is not kept.

Column: srep35815-s3.xls-miR-4717-3p_Summary-III_Predicted_targets_differentially-expressed_in_PMBCs
Caption: Supplementary Excel File 2 (Dataset 2)
Genes (626): CLK1, FBXW7, BMPR2, ZNF277, AGPAT4, ARL6IP5, ATP5F1E, FRAT1, PPP3CA, SUPT3H, TMEM170B, TMED7, KLHL2, ATRX, TOPBP1, TFAM, CAMSAP1, USP3, TUBGCP5, EPC1, RASSF1, SERF1B, BRF1, NME6, GANAB, C9orf72, SNX29, CYRIA, RRN3, SP4, VAMP4, MERTK, CRYZ, DSTN, SLC35E3, MCM6, AGPS, UHMK1, GFPT1, PABIR2, ZNF318, OSBPL11, STK10, UFM1, TGFBRAP1, RNF19A, HARS2, EIF3F, ANKRD6, XRN1, AMMECR1, LACTB2, LILRB2, RPLP0, PLAGL2, IL11RA, SYT11, PNPO, STAU1, TBPL1, ACVR1, NCOA6, MAT2B, SMNDC1, CSTF3, CAST, PRKCB, MRPL42, BMI1, USF2, ATAD1, BNIP2, IP6K2, USP15, SIAH1, PTEN, NMD3, ZNF142, CYRIB, CANX, SNU13, ATP2C1, ST13, UBE2D3, ZNF627, OTUD6B, RFTN1, GLS, ACOT9, STX3, PIM2, DUSP22, LMTK3, TECPR1, SLC38A2, FSAF1, RAB37, DPY19L1, MTR, ZNF207, AGL, NOP14, DOCK11, ARL8B, PAM, SLC38A9, SETD3, PDCD10, CAVIN2, RDH10, SLC15A4, C10orf88, LSM14A, ACTR3, CCPG1, AQP3, AKAP11, G3BP2, GPS1, MBP, MFHAS1, TWSG1, PLPPR2, AZIN1, MSI2, TENT2, PUM1, RPS6KB1, RNF157, ACTR6, MTX2, ADCY3, ZNF800, DENR, RUFY3, NT5E, TPMT, AP3B1, LYPLA2, VPS26A, UQCRB, ARL2BP, CBR4, TMEM170A, PDGFC, VASH1, FOXRED1, LANCL2, SULF2, SLC44A1, MAPK6, BPNT2, OPA1, TOMM20, USP37, ACSL3, PRSS23, DBI, FBXO32, DUS4L, PPP4R3B, SLC71A1, ZZZ3, MGRN1, SSBP2, NIPSNAP2, BRI3BP, NIP7, YWHAH, PCNX1, YWHAQ, MON1B, HHEX, SLMAP, SET, EIF5A2, ANTXR2, CEP78, CETN3, RECK, PASK, POLR3F, VAMP2, FURIN, ILK, CHST15, SAR1B, BCAT2, KHDRBS1, ZNF655, EML2, TOM1L2, C19orf12, UBE3A, ZYG11B, TNS3, NUFIP2, MLLT10, IRF1, TLE1, TREM1, KIAA0232, ZNF559, SAR1A, BIRC3, FNDC3B, CBX5, DCTN3, SF3B3, ATP6V1A, AKNA, POU2F2, ARMC1, NIPA1, PSIP1, CLN8, CDK6, PNKD, TMOD2, PIGK, ABHD2, SNTB2, OSBPL8, MEGF9, ZNF827, FKBP1A, RPS6KA2, ZNF25, CGGBP1, MTMR9, YOD1, IL17RA, TYW1, DEK, PTPRC, HEBP1, MAP3K1, ZMYM4, ILRUN, RRP15, SHPRH, ATP2B4, PFKL, MBNL3, VPS35, VAMP7, WSB2, PDE5A, MGAT4A, ENC1, GORASP2, TM9SF2, RAB31, NFAT5, ZSWIM6, MED24, XPO4, COX7C, HNRNPU, ZNF644, UTP4, CRTC3, ABLIM1, PHAX, CLEC12A, ATP6V0B, COBLL1, MATR3, EML4, TENT5C, HIGD1A, TRMU, ZNF185, TTLL4, PLEKHB2, ERF, KLHDC2, VPS26C, SPAG9, DR1, RPS6KA5, NHLRC2, RAPGEF2, ABCC4, SMAD5, NAP1L5, ANKS1A, PARP15, N4BP2L1, FAM13A, DYNLT3, RASSF2, ITGB1BP1, DCUN1D1, PPP1R8, ARSB, ANKRD46, VCPIP1, CEP63, RAB10, KBTBD2, MAP2K3, POMP, CHD9, INSIG1, PACSIN2, RAP2C, CHPT1, PPP1R12A, RAP1B, CERT1, TCEAL3, USO1, BCKDHB, SPIRE1, MED22, SPARC, USP9X, LMO4, ETF1, CHMP2B, SEPTIN11, TMEM94, RALGPS1, BTBD3, WAC, PPM1D, HS2ST1, PTPN4, CD38, PAQR3, RARS1, SLC25A1, PLAAT4, ABHD12, SNCA, SLFN5, BICD2, DIAPH2, CCDC6, TSPAN5, SPRED1, RPS29, FEM1C, SLAMF6, HPGD, SMC2, CPD, ZBTB33, OCRL, PPIE, TIA1, SEL1L3, FOXN2, PHF14, ARHGAP21, LPP, ZNF621, HIPK2, SPEN, RNASEL, ATP5MC2, KIF1B, BCAT1, GPD1L, RETREG2, PSME3, PGM2, FHIP2A, ZFAND5, CDCA7, CHSY1, TMEM129, TMEM63A, SMC6, CDK5R1, EFR3A, CNOT7, KCTD15, CLEC4A, SLC7A6OS, RAB27A, PRDM10, CENPN, KLF13, EBF1, CSNK1G1, ZNF136, MYO1F, TIFA, RNF38, DUSP11, IRAK2, KLF11, VPS41, STK35, AFF3, DOCK10, HCFC2, DAAM1, RAB1A, ASAP1, GAS7, PTPRE, ATP6V0A2, ULK2, UBE2Q1, NDUFAB1, RAB3IP, DGCR2, TSC1, CIAO3, PDPK1, CTDSPL, DCUN1D4, RSU1, CMTM7, CCDC90B, PIK3R1, SEPTIN6, MYCBP2, VAT1, MTPN, DDB1, GTF3C3, EPDR1, DAPK1, APLP2, CASC3, SLBP, CYCS, PPP1R12C, PPP1CB, DYRK2, LCOR, CDKN1B, XPR1, DNAJC25, SLC38A6, ABCA2, RPS23, MYB, TOX, ZNF585A, DIP2B, CACNA2D4, TMEM131, NAB1, CCDC93, CELSR3, PSME4, FOXJ3, ARK2N, EAF1, TES, SERINC3, OXSR1, DYNLL2, DGKA, SLC35A5, SLC11A2, CREBBP, ZMIZ1, UBN2, TNFSF4, ATP5MJ, RPS15A, SYNJ1, GMFB, ELOVL5, TLR7, RAD21, SLC35A3, ZNF746, UBQLN2, SUCLG2, CEP192, DMAC2L, ATP11C, AGFG1, THRAP3, CD55, NXT2, ZNF641, PAK2, TMEM250, BCL6, NUCKS1, USPL1, HSPA4, CD46, SNURF, AKIRIN1, DPH2, APH1B, KIF5C, COMMD2, LACTB, SACS, CR2, KEAP1, EIF3L, RASA1, PPFIA1, UBE2H, RPRD2, PJA2, RALGAPA1, POLD3, KIAA0513, CCDC9B, SPINK2, TNPO1, ILF3, DCP2, MAPK1, PPP3R1, UBE4A, NCOA7, UBTF, ITPRIPL2, CCT5, TRIM33, SRP72, FEZ2, PLEKHA1, MYO5A, ZNF589, KCNH8, KBTBD8, BET1L, FBXO28, PSMF1, CS, MAP4K5, NFXL1, HNRNPA2B1, CEP15, STAMBP, KIF21B, NFX1, NEMP1, SAP30L, JAZF1, RBBP9, SEC62, ABI1, ADGRE2, OGFOD1, ADAM17, LEMD3, LTB4R, UPF3A, FOXP1, JMJD1C, SERF2, SYNCRIP, SSR1, PRRC1, RTTN, ANKRD36, TM9SF3, RBM12, ZNF783, BTBD7, KATNAL1, ZNF680, RELL1, PIP4P1, LYRM2, EPS15, SNRK, IKZF3, SPG21, MKNK2, CAB39L, ENPP4, BMF, NR3C1, PAPSS2, ZFHX3, CRY1, VKORC1L1, ADNP, EEIG2, INTS2, PTGR3, PLEK, CPNE3, MYBL1, CIC, ATP8B4, BTF3L4, CCNG2, MAP2K1, REEP5, ATL3, ZNF365, GBP5, ABHD15, ERLIN2, IL18R1, NDEL1, RAB11FIP2, APPBP2, YY1, SNRNP200, PGK1, PPP2CA, APPL1, FYN, TGFBR3, B4GALT5, FOXJ2, G3BP1, IBTK, USP46, BAZ1A, ERMP1, TRAM2, ZMIZ2, RTL5, MLH1, ALG9, SPCS3, BEX3

Column: srep35815-s3.xls-miR-4717-3p_Summary-IV_Predicted_targets_within_IPA_genes_sets_and_differentially-expressed_in_PBMCs
Caption: Supplementary Excel File 2 (Dataset 2)
Genes (153): TPMT, NFAT5, ILK, TLE1, IRF1, ATP2B4, TSC1, KCTD15, RFTN1, KLF13, KIF1B, ATL3, ACTR6, ATP5MJ, PPFIA1, DDB1, ATP11C, MFHAS1, STAU1, TREM1, MYCBP2, IL17RA, TGFBR3, FYN, NT5E, MBP, RRN3, TGFBRAP1, MAP2K3, CD38, AGFG1, CPD, CASC3, FURIN, C9orf72, FNDC3B, SULF2, NR3C1, SYNCRIP, SNCA, ARL2BP, YY1, G3BP2, ADAM17, CDK6, SYNJ1, PPP1R8, OCRL, OXSR1, SPRED1, LTB4R, CR2, CAVIN2, BNIP2, RALGAPA1, BMPR2, FBXO32, CDKN1B, PRKCB, TLR7, KEAP1, SNRK, RAB27A, PPP3CA, ABLIM1, SEC62, RECK, CRY1, PIK3R1, ZNF207, RPS6KA5, BIRC3, IL11RA, ATP6V1A, TNFSF4, LYPLA2, BMI1, RAB10, CLEC4A, ZFHX3, BCAT1, GMFB, BCL6, SET, RAB1A, UQCRB, RRP15, PPP1R12C, HSPA4, SLAMF6, PDGFC, RSU1, PTPRC, CDK5R1, CD55, IL18R1, TIA1, PPP2CA, HNRNPU, MERTK, FRAT1, MTR, PLEKHA1, RUFY3, RAB31, SLFN5, RASSF1, APLP2, IKZF3, UBE2D3, ARL8B, RNASEL, TRMU, CAST, ZNF800, LMO4, AFF3, USP15, HPGD, SNRNP200, TWSG1, RAD21, UBE3A, FKBP1A, SPARC, ACVR1, TOPBP1, SSBP2, DEK, ZNF827, ASAP1, BMF, TM9SF2, PGM2, PGK1, PDE5A, UBE2H, TNS3, SERINC3, ABCC4, TMEM129, CD46, ATP2C1, GTF3C3, CYRIA, OSBPL11, CHSY1, PTEN, BAZ1A, CMTM7, PPP3R1, CACNA2D4, BTBD7

Column: srep35815-s3.xls-miR-4717-3p_Summary-V_Genes_significantly_repressed_1_5-fold_by_miRNA_over-expression_in_HUVECs
Caption: Supplementary Excel File 2 (Dataset 2)
Genes (1317): BCLAF1, PSME3, FBL, CHST14, KIF1C, FOXRED2, OPRL1, RPGR, TRIM7, UFM1, ASRGL1, WSCD1, AQP12B, CEP95, RPRD2, DIRAS3, CGNL1, TMEM216, COLEC12, NOMO2, DNAJB12, MRPL11, YWHAZ, HDDC2, LMCD1, BOLA3, AIF1L, IL27RA, PACSIN2, STC1, STOM, DUT, TMSB15A, S100A6, RIN2, TOX4, PGM1, UQCC1, MPC1, NEK1, CTDSPL, SLC27A1, IFITM2, SYBU, CANX, SPC24, CAV1, TMEM38B, COG2, TFRC, MOB3C, FIGNL1, NR2F1, TMEM141, RBBP8, FCGRT, PLAAT3, EFHD2, SSH2, DACH1, PMF1, PYCARD, POLR3K, RALB, TXNDC17, NFKB2, GIMAP8, TSPAN31, MMRN2, AKIP1, ATP5MK, LRRC32, GJA4, ATP2C1, MRPL54, THOC2, CYRIB, COX7A1, PIGS, CDCA8, ANXA4, LAMA5, NNT, CCT4, PTPN11, NOS3, OAS1, RBMX2, PHF19, CTNNBIP1, NUDCD2, MSRB3, LHFPL2, MAN2B2, MTERF3, GATB, TUBA4A, BRI3BP, DCAF8, NT5DC3, LGTN, GATD1, AIG1, ZFYVE26, TRIM37, ANGPT2, ZBTB21, CDCA7L, INF2, PPME1, LCOR, CXCL6, ATXN2L, CEBPD, PAK1IP1, MRPL12, POLR3C, NLGN1, SHMT1, GSE1, LOX, N4BP2L2, CMBL, TFF3, EDEM2, MARVELD2, IQCC, TCEA3, DAPK1, KCNK6, PALMD, RPL26, LYAR, CYCS, PPIL3, RPL14, NDFIP2, FANCE, UBE2L6, CFI, PDGFRL, WDFY1, COQ10A, STARD3, HLA-F, HELZ2, UBE2D2, RPUSD3, ARHGAP30, COL4A6, CRIP2, NCR3LG1, CRIP1, CEP295, BNIP3, ZFP3, HID1, PKP4, STXBP3, COG6, CYP26B1, SRM, TBC1D2, HPCAL1, HSDL1, HEMK2, NOP14, MAK16, DCTPP1, IGFBP6, IBTK, MYOF, TAL1, RPL32, PGM2, GRK5, AGO1, RPL12, TMCC3, MRPL24, HYI, EIF4A2, DECR2, MPZL2, SNX7, GPR162, NME3, F12, CENPA, CCL20, TCF25, E2F2, CIPC, DGCR6, FILIP1, UBE2M, SYNE3, PHB1, FPGS, EPN1, SYT7, FAABTP, TEX264, CD320, SUMF1, IDNK, UPP1, RINL, ICA1, CENPB, FERMT3, BCL7B, RPS27, INKA1, ZNF573, MCM2, CFDP1, LSM5, SNU13, CMTM3, SMC6, PLCG2, FRAS1, RSAD1, NMD3, CCDC6, NICOL1, MRPS6, ADORA2A, ENTPD6, NUP98, RPL17, RPS7, CHMP1B, CCNA1, MYO1B, LMNB1, ARSA, MAPKAP1, NCKIPSD, SNRPG, SURF6, ACER3, RPL10A, ARL2, VAMP5, ITPR3, QTRT2, CDH13, PARP1, TMEM14B, DSTN, TPI1, RPS15A, PPIA, RBBP9, TMEM156, EMILIN2, LDB2, GEMIN6, HEXB, USPL1, DMRT1, TRPT1, ATAD1, NAT10, HACD1, RAPGEF5, DENR, PPM1M, FIS1, TNIP1, BOLA2, RILPL2, CXCL1, NFKBIA, PSME1, TM2D3, NIT2, NFKB1, DUSP14, CCM2L, RPL39, DCAF12, STX11, DCAKD, PICK1, SLC25A1, ISG20, PHKB, TMT1A, PSMB7, ATP6V0E2, RPL28, NAT14, AHNAK, PSME2, OTUD6B, NPRL3, NUDT6, OXR1, OCRL, ETS2, TBL1X, UROS, SHROOM3, CBX1, RPS18, PEG10, TMEM88, GPSM3, NCS1, OSBPL8, PPIC, CCDC86, CHST7, RASSF7, ERGIC1, PARP8, PSMB8, MYO5C, HENMT1, ATRIP, SULT1A3, PPP1R13B, RAB27A, SPTLC1, TLNRD1, DDB1, MIS18A, MMACHC, APOBEC3F, ZNF629, SP110, GCNT1, ZNF783, MEOX2, TEX2, MICOS10, MNS1, CTNNAL1, LPCAT1, SRSF11, STEAP3, TNFSF12, NFXL1, CHCHD6, KLRG1, B4GALT5, PIGN, DPP4, ASGR1, OSBPL3, GLRX, TMEM42, B3GALNT1, COBLL1, STAT5A, ATP5MJ, LSM3, TOMM20, ZDHHC14, ASF1B, MYNN, TMEM163, DHRS1, RPL21, S100A10, PLAC8, CXCL16, RNF103, EIF5A, PRKAA1, MAPKAPK3, MX1, CYB5A, EPAS1, WDR36, STX3, NOMO1, TFIP11, ECH1, CHEK1, IFI35, POLR1C, RFK, CALML4, CDCA7, GADD45A, TMEM127, STEAP1, LDAF1, ELMOD1, ARL14EP, KLHL5, RPLP1, ABCA6, PLD6, SMARCA1, NOP16, CEP15, ZDHHC12, IFI27L1, CXCL2, MBNL2, PCCB, EEF1E1, CPNE1, CCDC167, CLEC2D, RFWD3, NRG1, NAAA, PARP12, SLC35E1, NHP2, ZDHHC4, BAP1, CHMP2A, CSNK1G1, SLC7A7, H6PD, PPP1R11, PSMG4, DIAPH1, C1QTNF1, TEAD4, ANAPC1, TCEAL1, CGGBP1, ALDH3A2, MAST2, PSEN2, SPRED2, PDLIM1, ST6GALNAC4, MCM7, CCT5, DYNC2I2, RBM4B, SUPT5H, TIMCC, PPP1R16B, NUP107, VASH1, MBLAC2, INPP1, UBE2J1, PNPT1, LYSET, HSDL2, MYH10, TNFRSF6B, FANCD2, SGIP1, RAB3IP, ENPP4, DUSP3, PAPSS2, DNAJA3, UCP2, EEF1AKMT3, FAAP20, MARCKSL1, RIPK2, MTA2, ADGRG1, WARS1, CDK5RAP2, RPL9, OSGEPL1, IGFBP4, NQO2, GRWD1, CAVIN2, CINP, ALS2, MAP3K6, MRPS21, GNS, ARL2BP, AARSD1, RGS7BP, COX20, APIP, IP6K2, PRPF19, PLSCR1, TNFAIP1, SUOX, MLLT6, CETP, AVPI1, NRSN2, APPBP2, UHRF1, RAD51C, METTL17, LARS2, STAT1, ADIRF, HSPA12B, MIF4GD, NDUFA3, EFNB1, WDR48, DHX37, ANTKMT, CNOT6, PREX1, TOR4A, CLDN14, CERS6, RPL35, PAQR8, ANKRD28, SMARCAD1, MGARP, PNMA8A, RPL39L, PDPR, KLHL3, IL18R1, ZDHHC3, ANKS1A, AUP1, MZT2A, TPK1, TRAPPC2, ISG15, EXO1, TOX, NIP7, ZNF581, FNBP1L, FUNDC1, SNAPC5, TYMS, RRP15, GABBR2, EEF1A1, GALE, C1orf54, SUCLG2, TARBP1, MAP3K20, CDIPT, CFH, LAMP3, ITGA10, EML4, CDK7, NDUFA7, RBM17, GALM, LSP1, TMEM150A, LRFN4, DYNC1LI2, ATP8B2, PABPC1, GHDC, USP9X, FAM120B, SLX1A, LANCL1, DIPK2B, ZSCAN31, PPA1, ABCA1, MTFP1, GIMAP7, NIN, PARP10, PPP2R2B, MED27, CPNE3, HELLS, NECAP1, NT5C, NRCAM, HMGN4, CD34, VPS8, RAB13, RPS6KA1, TAPBPL, ITCH, RIOK1, APEX2, MRPL39, SDHAF3, F11R, MFSD6, DBNDD2, DGCR6L, NAA50, GCOM1, TRAP1, SLC27A3, STAT2, KLHDC8B, IFT25, CSTF3, CHCHD7, LAMTOR3, DNPEP, FAM24B, CDC20, MARS2, DNAJC9, PCBD1, KIF18A, PYGL, TSTD1, SLC23A2, DEK, RPL8, MANBA, DBNDD1, JADE1, TSPAN18, GBP1, TNFRSF10A, CPNE8, DHRS7B, SMAP2, BBLN, NIPA1, CLEC1A, ALDH1A1, EXD2, AP3B1, ATP5MC2, TGFBRAP1, SRP68, ATP5MG, ADCY6, DDX41, PHLDA3, FLI1, SULT1B1, ACOT4, THOC6, TIPIN, AGBL5, RNF187, LITAF, RHOJ, EZR, SMAGP, AFAP1L1, IL6, SEC22A, HFE, PNKD, ANXA3, MYO19, TMEM237, MTHFS, CCL14, MANSC1, PRR32, VPS37B, PPA2, FGGY, ID3, ACKR3, POLR2I, CARD14, KIF20B, CDC50A, FAM20B, UQCR10, CABIN1, NFATC1, LGALS3, ARV1, C1QBP, PUDP, MMRN1, ARHGAP27, PDE6D, RPL34, CPLANE2, NUP43, EAF1, GIMAP2, DHRS11, REXO4, TMEM14C, RSRP1, NBEAL2, ZNF616, SAFB2, MFNG, RPS27A, SMIM11, FHL1, FSAF1, DIS3L, MTCP1, NDUFAF5, ZMAT2, POP5, JADE3, RND3, C17orf58, ACTN4, LRRC58, PAICS, NFKBIZ, KLC1, EIF4A1, HLA-B, KCNMB4, CPA3, SLC68A1, POM121C, TSPAN7, PRKDC, PAK2, CYP2S1, LMO2, RTN4IP1, AHCY, GMPR, BUB3, HECTD3, IRF1, APOL2, PTGER4, BMP2, TRAPPC6A, CYFIP2, PPFIBP2, DEPP1, TEX30, TMEM219, PPCS, ARHGAP19, MID2, TCTA, KCTD12, COMMD1, IER3, BORA, HEBP2, VGLL4, MCM10, APOL3, CCNB1, WIPF1, GCAT, RANBP3, MTF1, RAPH1, FLNC, GTPBP8, KRT19, SEPTIN9, NAXE, RASSF2, POLA1, ARHGAP4, MRPS33, SCD5, PPIH, SLC35F2, ST6GALNAC3, BCS1L, GAMT, TAPBP, LHX6, IGFBP2, HBQ1, CNTNAP1, ZBTB47, WDR55, RFNG, SMAD3, FCF1, ZNHIT3, PRDX6, HINT1, CLK3, IL33R, GIPC2, TRIP13, MAP3K5, THEM6, PLAC9, ECHDC2, GSTK1, RHBDD2, C14orf93, TXNIP, MTRFR, MYO1C, RNF144B, FAM131A, SMIM14, SPRY1, TMEM54, F8A1, HARS2, CLDN7, ING3, MESP1, EHBP1L1, GBP2, BLCAP, NME1, DDX17, C1orf216, TIMM9, MRPS17, GET1, TMEM217, CDK2, PRXL2C, ABHD14A, FAHD2B, RAB2B, TLCD5, ALDH1A2, TNFSF4, RBBP5, TSR2, TDRD7, TMEM106C, DPH5, RPL23A, BBS2, REC8, PHACTR4, KCNJ2, PLPPR2, CCDC88C, MYADM, CYB5D2, FYN, GUCD1, DGLUCY, RNASEH1, NEK6, RTTN, CBX5, SF3A3, BGN, CCNE1, SLC25A29, HDDC3, BPHL, PAQR4, CCL23, ADA2, RPP40, GRB14, PHPT1, NRN1, ZNF467, ARHGAP28, ADAM15, CCL2, IFI27L2, CIAO3, CIRBP, HILPDA, ITGB7, NOP2, CCL15, BSCL2, LAGE3, PXMP2, TLCD3A, TPMT, C1orf115, TMEFF1, RAC1, MAP4K5, VAMP3, BID, PLAAT4, PRKAR1A, ADAMTS9, MGRN1, ELAVL1, CEPT1, MCUB, APOD, C1orf35, POLR3GL, UNC5A, SLC35A4, IDH3B, HSD17B2, TRAK1, ALDOC, CCDC178, CDC26, VAMP7, ADAMTS1, CXCL8, HTR2B, PLEKHA6, SPOUT1, GFOD1, CRACR2B, HDHD3, MCM4, ANAPC4, PIM2, ACP5, GIMAP4, CDC7, IFNAR1, CENPF, ANKRD20A1, WFS1, MTPN, VPS26A, MAOA, PDE2A, CASZ1, SYNJ1, FBXL15, PNMA2, CCDC92, UBL4A, GRB10, NDP, CDCA5, IFIH1, ECT2, ROGDI, CYYR1, PTMA, DPAGT1, PDCD7, SLK, SAPCD2, SLC30A3, MBP, FANCL, LMO4, ETS1, CCDC106, GPATCH4, ZNF74, CMTM6, NTSR1, CHAC2, LRRC20, CEP41, TPM3, PCM1, MIX23, SLAIN1, TRIM6, MAPK11, RPL36, RIDA, GOLGA8B, CMTM4, ZNF296, SLC30A5, IFT122, THOP1, UBA7, ENOSF1, ING4, FKBP1B, GOLPH3L, CFD, TIMM8B, SHPK, ZMYM4, NME2, IMPDH1, PARPBP, FANCG, RPS6KA2, FYCO1, YIPF6, SERPIND1, CAST, PRPF4, PARD6A, ECHDC3, ZWILCH, MCM6, ADGRG6, ATP5F1D, CCDC59, FAM107A, CDC42EP5, GPRC5A, LSM6, FCSK, RPIA, VWCE, RNASEH2B, HEY1, PDCD2L, TAF1B, TNFRSF1B, FUCA1, NIPAL3, KXD1, SELE, XAF1, SYDE1, C8orf33, RNLS, IGIP, EXOSC5, IFITM3, KYAT3, TRIM25, TAF2, PRR11, FANCI, BIRC3, POLA2, FAF2, SCMH1, MTUS1, CKLF, TMEM106B, GTF2IRD2B, SQOR, ABCC4, TCEAL3, FRMD8, TMEM9, POLE4, ATP5MC1, FOXF1, TTLL12, RAB38, SNRNP70, ACOT11, MAFF, SLC4A2, SLC7A2, SPRYD4, MCM8, CETN3, SIPA1, RALA, SCAMP1, MTURN, HMG20A, VPS35, DTNA, MT1E, TCEAL8, MAD2L2, SMCO4, LYRM2, WSB1, ZNF428, ICAM3, MT1F, HMOX1, MEIS1, ACAD8, AGL, PDXP, MRAP2, PIP4K2C, SNRK, NR5A2, VPS41, FLOT1, TCF7L1, DCUN1D5, EEF1A2, NKRF, HNRNPAB, H1-0, XPO5, DLL3, SIVA1, KEAP1, ZNF302, POLR1H, POGLUT1, RFXAP, GINS2, CUL9, ANGEL2, CEP85, MACROH2A1, SLC25A22, GCHFR, CYB5R2, EIF4E2, MAU2, SLC27A5, TGM2, TRAFD1, MT1X, TCN2, POC1A, TAP1, DYSF, ATP2B4, MRI1, TSPAN12, QDPR, CNNM3, ARHGAP18, ERLIN1, NSA2, TAF1D, TNFSF10, MED30, GIMAP6, UBE2C, DENND4B, LYRM1, ARHGEF3, PRRG2, DHX40, PLPP3, PDE7B, PDCD2, RPS4Y2, EVA1C, SDC4, MCRIP2, TIMM21, TMEM140, EIF1, TAGLN2, EIF2B3, SEMA3F, VKORC1, S1PR1, GPER1, MST1, ATG5, CFAP298, PI4K2B, PKIG, FST, AP3D1, HAUS4, NAPB, PLEKHG1, SUMO2, STK26, NEFH, ANKRD10, OTUD4, PEX2, DDT, SOX7, AP1B1, SLC2A4RG, HAX1, RBM23, LRRCC1, PCBP2, MYH9, RUSC1, CLDN5, PPFIA1, ARHGAP23, PINX1, NPM3, GINS3, NIPSNAP2, PHLDB2, LTA4H, SET, CDKN2A, MAP4K4, ALDH6A1, LIPA, MCM3, TRIM22, SNRNP25, PAGR1, RAC3, TMEM171, POLDIP2, ZNF512, CD47, PIK3C2B, MIMS2, GAR1, TRIM47, PLCB1, TMX1, PPP6R2, GNL3L, SPIDR, ACYP1, WDR54, RPS3, AARS1, NCAPG2, CMTR2, PREPL, RNF135, HCFC1R1, LRCH4, UBE2D4, ABCA3, SLC25A24, GTF3A, BTN3A2, SLC25A15, DAGLA, VEGFC, IGFBP1, PNPO, TLE5, GSDMD, TOR3A, DYNLT2B, TOMM5, IFTAP, NTHL1, RPS4X, NAA60, GCA, ABHD15, EIF2S2, CD163L1, ELOVL6, SLC25A19, DEAF1, ACOT13, OXCT1, RAD21, LRMDA, RPA1, SETDB2, BCL2L2, CTPS1, RTN4, NAP1L1, RUVBL1, ELP5, CTC1, PREB, SYTL4, L2HGDH, POLR2D, RENBP, MYRIP, REEP6, GTPBP3, SLX4, NFX1, NICN1, NUDT2, RABEPK, SCCPDH, CNKSR3, APBB3, ODC1, SCARA3, CYBA, PRMT2, ARHGEF2, RBBP4, TRIM44, ERN1, GDPD5, WDFY4, RPS17, PRR3, BCCIP, SLC37A4, CES2, P2RX7, LRIG3, DFFA, PIERCE1, MRPL50, SCAP, MGLL, RPL23, BLOC1S5, SLC25A5, PUS7, POLR3G, MEGF6, TMEM94, CRADD, NMB, RPUSD1, UBE2F, TOMM34, VPS26C, ST3GAL2, LYVE1, LMNB2, DDA1, CAPG, VAMP8, FAM162A, ID1, NDUFB3, BMX, NDRG4, TXN, ENSA, YEATS4, HIGD2A, NGLY1, ANAPC11

Column: srep35815-s3.xls-miR-4717-3p_Summary-VI_Predicted_targets_both_repressed_1_5-fold_by_miRNA_over-expression_in_HUVECs_and_differentially_expressed_in_PMBCs
Caption: Supplementary Excel File 2 (Dataset 2)
Genes (114): MAP4K5, CCT5, CANX, SYNJ1, NIPSNAP2, KEAP1, ENPP4, IP6K2, TMEM94, USP9X, TGFBRAP1, SUCLG2, RRP15, LMO4, VPS35, IL18R1, LCOR, PGM2, NFX1, ATP2C1, ABCC4, BRI3BP, USPL1, RBBP9, CDCA7, COBLL1, RAB3IP, TOX, ATP5MC2, UFM1, CSNK1G1, NMD3, TCEAL3, ZNF783, STX3, CYRIB, ATAD1, PSME3, VAMP7, AGL, TOMM20, CGGBP1, BIRC3, EAF1, PNKD, AP3B1, VPS26A, RAB27A, ZMYM4, CAVIN2, MCM6, APPBP2, FSAF1, B4GALT5, CTDSPL, TNFSF4, PIM2, CYCS, DENR, SET, MGRN1, ARL2BP, ANKS1A, CAST, SMC6, PPFIA1, RAD21, VASH1, DSTN, NFXL1, EML4, RTTN, LYRM2, PLPPR2, IBTK, PAK2, ATP2B4, CPNE3, PAPSS2, OTUD6B, CEP15, NIP7, RPRD2, OSBPL8, PLAAT4, VPS26C, RPS6KA2, RPS15A, NIPA1, PNPO, FYN, MBP, VPS41, HARS2, DEK, NOP14, TPMT, SNU13, CCDC6, CSTF3, SLC25A1, PACSIN2, ATP5MJ, CIAO3, MTPN, DAPK1, CBX5, ABHD15, CETN3, SNRK, IRF1, OCRL, RASSF2, DDB1

Column: srep35815-s3.xls-miR-4717-3p_Summary-VII_Predicted_targets_repressed_1_5-fold_by_miRNA_over-expression_in_HUVECs_differentially_expressed_in_PMBCs_and_within_IPA_gene_set
Caption: Supplementary Excel File 2 (Dataset 2)
Genes (28): MBP, PPFIA1, TPMT, FYN, IL18R1, LMO4, PGM2, CAST, ATP2C1, ATP5MJ, DDB1, TGFBRAP1, DEK, KEAP1, IRF1, SYNJ1, RRP15, SET, RAD21, SNRK, BIRC3, OCRL, ATP2B4, ABCC4, CAVIN2, TNFSF4, ARL2BP, RAB27A

Column: srep35815-s3.xls-miR-4709-3p_Summary-III_Predicted_targets_differentially-expressed_in_PMBCs
Caption: Supplementary Excel File 2 (Dataset 2)
Genes (788): KIF5C, MAK16, CYBB, JMJD1C, ZNF23, TMEM97, BCAT1, PIAS2, SPPL2A, NDUFA12, TMEM176A, CNBP, NUFIP2, NBPF20, PHACTR4, PRMT1, TNFSF4, SLC25A20, BTN2A1, ATXN1, MFSD1, ADARB1, FOXP1, HPGD, MPV17, SRRM2, RNF7, NIPA1, GMEB1, CDK6, ZDHHC23, SLC2A3, AKAP11, RAD51AP1, REPS2, DENND4A, WDFY1, TGFBR3, GGA2, FHIP1B, WASHC4, CHD3, STX3, PCCB, THOC7, FCHSD2, STRAP, TACC1, NFATC2IP, ZNF75A, NUP107, RIMS3, ELOVL5, TMOD2, NETO2, CMTM3, TES, HDAC4, EIF1AX, WWP1, ULK2, LAMP2, LSM1, VPS36, SH3BGRL2, GNAI3, MPI, ZNF45, CISD1, C19orf12, TP53BP2, GCNT2, ARRB2, UBE2J1, RB1CC1, EAF2, ZNF74, CD44, ABCA2, EML4, LAS1L, VPS37A, ALDOB, BPNT2, MRFAP1, RPL7L1, MIGA2, NUSAP1, ZYG11B, RPRD2, FCGR2B, DOCK7, RPP40, KATNA1, ERLIN2, LRRC57, AAMP, DIP2B, GMPPA, VPS50, AP3B1, DYRK2, MON1B, SLC44A1, EIF4G1, TLE4, EPS15, CLTC, SCML4, PTPN12, FNDC3A, FAF2, RBM12, REXO2, COBLL1, FBXW7, SON, SHPRH, AIDA, FECH, DARS1, CEP68, HERPUD2, INPP4A, CDC40, HINT3, HIPK2, CASC3, NMD3, ZNF800, RAB3IP, CTBP1, SNAPC3, ATP5F1E, TFRC, UBE3A, NOC3L, FEM1C, MEGF9, KLHDC2, TOPBP1, RPL21, HMGN4, CLCN3, CPNE3, FYN, CPD, SCMH1, PIK3AP1, RALGAPA1, ILK, FEZ2, XBP1, CALML4, MERTK, SLC35F2, PPP1CB, GATD3, RAB8B, FAM13A, PCNP, AMD1, HYOU1, E2F3, PIK3R1, KIR3DL2, RPS6, NOTCH2, MED30, AZI2, MFN1, SAMD9, SYT11, PDGFC, YARS1, PDCD10, ARMC1, ACTR1A, RFX7, CHD6, ANGEL2, SECISBP2L, LRRFIP2, GMPR2, ZNF831, GTF2F1, ETF1, MTX2, FBXL3, UBA6, TLN1, SNX27, INSIG1, CXCL5, GPN3, RBM18, POLR2C, SARAF, SLC30A7, TIPE1, KBTBD7, AQP9, PRDM8, SF3B1, GLRX2, RASGRP2, GBF1, TRAM1, ZNF627, MED23, MYO1G, RAB37, BIRC6, SPATA7, XPO4, PAK2, RETSAT, RPA1, COG3, RETREG1, DIPK2A, TRAK1, NUP85, MS4A14, SMAD5, PALLD, CERT1, KPNA5, DCUN1D1, SMARCA5, SPRED1, SLC25A45, ATP6V0A2, QTRT2, SENP7, NT5E, OSBPL11, CD55, MTPN, SERINC3, NUP54, RIC8B, MYO5A, RPS6KB2, H6PD, FBXW11, USP48, ST8SIA4, TMED5, PRKRA, AFTPH, TM9SF2, EEF2K, LAPTM4A, ADSS2, MYBL1, MRPL22, PTTG1IP, FBXO21, CRLF3, RDH11, RALGPS1, MTMR9, KBTBD2, RAB27A, PCNX1, LSM14A, PDS5B, UPF2, B3GAT3, PTBP2, GFM1, ARID4B, TPT1, ZNF335, MBNL1, CCDC25, NDFIP2, CHST15, ZFP36L1, SCD, TMEM126B, SPG21, NCOA1, TPMT, PARP3, AKAP13, LDOC1, BTBD7, STAU2, PTPN4, KPNB1, STK10, PAQR3, YWHAH, TSPAN18, AP1S2, PTK2, MACIR, PRSS23, TNPO1, RAB11FIP2, PBX3, DNAJC25, DOCK10, RNF20, ACTR3, TTC17, ARFGEF2, TUBGCP6, ATG4A, PRDM10, IBTK, GPR65, PUM1, PRPSAP2, FAF1, TOX, ANKRD28, ATG5, VEZT, SKP2, UBN2, TCF12, PABIR1, BRD3, SLMAP, HMGCL, LARP1B, DPP4, VNN1, ZNF207, HECA, GFPT1, ILF3, HNRNPA2B1, KYAT3, SDHC, TBL2, SLTM, RSRC2, RAB11FIP5, RPS23, TNFRSF1A, SUB1, EXTL3, ZC3HAV1, TMEM184B, SNX4, ABCB1, ANKRD17, SPIRE1, SPOPL, ST13, CUL4B, NDUFA11, TMEM69, ACO1, ETNK1, STAMBP, BNIP2, SNTB1, PIGK, SDAD1, CRTC3, SEPTIN6, LMO4, PPP4R3B, INTS2, MGAT4A, VPS35, TLK1, PPP1R12A, SERBP1, SNX1, RDH14, MFHAS1, RNASEH2C, PRCP, SLC30A5, LPP, ZNF493, TRAF3IP3, PREPL, EIF3A, ACTR6, ARID5B, DSE, WDR75, GANAB, FAM53C, ATL3, NME2, POU2F2, ARL1, MTMR6, STK35, SNCA, USP15, APPL1, CNOT7, SAR1B, RBM12B, PCNX2, RPS24, VKORC1L1, PSMD13, GP6, RPS6KA5, NBPF10, TXNDC17, CASP5, ADAR, SCYL2, ZMYM4, PYHIN1, BBS7, REEP5, TM9SF3, PTEN, RFLNB, ZBTB33, VCPIP1, ASCC3, ABRAXAS2, MRPL15, CAPRIN1, NIN, UQCRB, NT5C2, CSF1R, JAZF1, CYRIA, TWSG1, RAB11A, HIBCH, DARS2, SYNJ1, SYVN1, VAMP7, CHPT1, EIF3L, JOSD1, PPP3R1, BRWD1, ERO1A, SMARCAD1, ACSL3, VPS41, COG6, TMEM127, ZMYM1, FHIP2A, BCL2L13, AGPS, RAB9A, TMED7, RMI1, ZFP91, SLC11A2, KCTD9, SH2D1B, CSNK1E, TAF4, RTL10, TMEM80, SPAST, ILRUN, PDHX, HDHD2, CBX5, PPP1CC, PARP9, GOLT1B, CCDC50, HS2ST1, NFAT5, STIM2, OXSR1, BRD10, CCDC90B, NAB1, ATP2B4, USP9X, SRP72, DGCR2, SNRK, ATMIN, DDX46, SH3YL1, HNRNPC, SEPTIN7, APEX1, ADAM17, PPP4R1, ZNF827, UHMK1, UBE2D3, TRIM33, IREB2, DMTF1, MFN2, VPS28, POFUT1, NUP214, SSR1, SEPTIN1, HEATR6, SPRY1, HSPA5, FAM149B1, TUBD1, OSBPL8, POLA1, SIRT1, KPNA4, RAB2A, ERMAP, GABARAPL2, PFDN5, CYTH1, UBE2N, GALC, PAM, DDHD2, TMEM134, SNX2, GTPBP4, APPBP2, CNOT3, MED15, PPFIA1, CSNK1D, ARHGAP30, ME2, CPOX, ANXA1, FUT4, USP16, DICER1, PNPO, SLC35A1, TARBP2, TMX1, MCFD2, USP3, NHLRC2, TMCO1, ABHD2, AUTS2, PCMT1, ATRX, PTAR1, GUSB, JAM3, ZZZ3, DR1, ENSA, AHCTF1, TFAM, TMEM170A, PABIR2, RPL31, TMEM41B, MMGT1, HMGCR, MAPK1, FHIT, DHX15, RFC1, CCDC9B, ZNF142, MTR, LCOR, SLC35A3, DGKA, PLEK, ZFYVE1, ARHGAP21, MBNL3, USP38, SLC35H1, SLC25A46, DENND11, RNGTT, CLIP1, SNX13, NDUFB2, TMEM43, NARS1, ZRANB2, DUT, HNRNPR, TGFBI, LILRA4, EVI2A, GAA, TC2N, SLK, AFF3, GNAI2, TLR7, VCL, GPS1, PIK3R5, EBAG9, PA2G4, MMS19, ARIH1, PSMA1, WWP2, SLC35A5, RYK, LRRC42, PDE12, WDR55, NSFL1C, SEPTIN11, RUVBL1, RAB5C, KIR2DL4, NUP155, BORCS7, RAB7A, TRIM56, KIAA0232, BRPF3, MRPL32, TMEM170B, H2AZ1, SLC7A6OS, KLHL24, TSHZ3, PDE5A, FBXO9, CD99, MLEC, VCF1, CPEB3, ATP1B3, TMEM138, LRRC58, LMBR1, MRPL19, MATR3, IFNAR2, RAP2C, SNN, CUL5, PRMT3, RASSF1, KLRF1, ZFAND3, PITPNA, NIP7, UBE4A, LRP8, ZNF25, RLIG1, NR3C1, EDF1, POLR3F, ZNF700, DIAPH2, PSME4, FKBP15, OSBPL1A, IDS, CEP78, PHF3, FAM13B, GLS, AMMECR1, COPS8, STX7, KLHL2, NAP1L5, LMBRD1, PTPN22, IQGAP2, DCTN5, SCAMP2, RIF1, TTC39C, PGK1, CRTAP, ZNF746, ATG9A, USP37, PRKCB, TEX2, PRPF40A, UBE2Z, SPCS3, UBE2D4, SRPK2, PLAGL2, ANTXR2, TMEM167A, TMEM167B, HMGB1, MED14, AGK, RHOT2, PSMC4, LRATD2, CCNC, RAB1A, SNX14, SPATA13, CR2, INTS6, CCPG1, ZNF680, CAST, DNAJC10, CD46, B4GALT5, EIF3M, TYW1, ZFHX3, LSM3, SETD3, G3BP2, SLFN5, SHPK, EIF3E, OPTN, VPS13C, PRPF38A, NEDD9, CDC42EP4, CAVIN2, AGL, RBBP9, CEP192, NCAPH2, BMPR2, TSLIG2, SYTL1, ACTR10, BAK1, ESRRA, OSBPL9, MBNL2, FBXO11, PIGN, CDK5R1, RNF166, ARK2N, YY1, SUMO3, IVD, SPPL3, ARL2BP, CLIC4, DENND4C, SNX16, RTTN, SP3, ACLY, ERH, ERICH1, ANAPC13, ACADVL, SELENOT, DAAM1, PRKAG1, SLC38A2, MGAT2, STAG1, G3BP1, CSNK1G1, PPM1B, N4BP2L1, RPS6KB1, ATP2B1, RAB10, PELO, MAP3K1, CGGBP1, MEX3C, ACSL5, TMEM179B, GLO1, LRP1, PPP2R3C, ASAP1

Column: srep35815-s3.xls-miR-4709-3p_Summary-IV_Predicted_targets_within_IPA_genes_sets_and_differentially-expressed_in_PBMCs
Caption: Supplementary Excel File 2 (Dataset 2)
Genes (175): PDGFC, KIR3DL2, CDK6, TGFBI, PITPNA, BCAT1, ACTR6, HMGB1, CASP5, GMEB1, FHIT, OXSR1, PBX3, CXCL5, NDFIP2, PIGN, MFHAS1, SERINC3, PTPN22, MGAT2, CD44, CD55, PPP3R1, SYVN1, ARL2BP, TMEM127, PDE5A, FYN, SLFN5, BAK1, ADAM17, BMPR2, POLA1, ACO1, NOTCH2, TM9SF2, ZNF827, RPS24, CALML4, MRFAP1, LMO4, NETO2, TRAM1, CEP68, TGFBR3, LRP1, NT5E, GNAI2, NR3C1, CCDC50, CR2, GLO1, USP15, PIK3R1, TMED5, SNRK, LILRA4, FCGR2B, SIRT1, APEX1, PDE12, RUVBL1, SPPL2A, TMX1, RAB10, UBE2N, BTN2A1, MERTK, AQP9, AFTPH, UQCRB, PGK1, CYRIA, TNFRSF1A, CAVIN2, HNRNPR, RBM12B, UBE3A, CASC3, TLR7, BTBD7, CD46, SNN, RASSF1, ADARB1, DENND11, HPGD, LARP1B, TMEM97, DMTF1, RAB2A, TWSG1, CAST, BNIP2, HMGCR, ARRB2, ZNF207, OPTN, ZFHX3, IFNAR2, MFN2, ADSS2, AMD1, PPFIA1, ST8SIA4, UBE2D3, GPR65, ACADVL, RFLNB, ALDOB, TP53BP2, PRKCB, SNTB1, HDAC4, SCD, RPL31, GAA, EIF3E, USP48, ATXN1, SYNJ1, TOPBP1, SPRED1, TFRC, SCYL2, ARIH1, BRWD1, CDK5R1, SLC2A3, PRMT3, NFAT5, AFF3, TNFSF4, ACLY, ASAP1, G3BP2, RAB1A, LMBRD1, FAF1, VCL, IDS, ESRRA, XBP1, SNCA, ATL3, TPMT, JAM3, OSBPL11, ABCB1, SP3, MTR, ANXA1, HSPA5, DPP4, ILK, FAF2, DICER1, TUBD1, RALGAPA1, ERH, RAB27A, RPS6KA5, ZNF800, CYBB, YY1, CPD, DARS1, AKAP13, GNAI3, CSF1R, PTEN, TACC1, ATMIN, ATG5, ATP2B4
